Source: Rummagene, which extracts columns of genes from supplementary tables. Genes are given as human symbols even where the study used another organism, and not in the table's order.

Genes (5): USP6 USP27X HPRT1 USP43 B2M
Column: cells-10-02268.nxml--Unnamed_0
Caption: Richmond, CA, USA using SYBR Select Master Mix (ThermoFischer). Primers sequences are provided in **Table 1**  Primers sequencesB2MHPRTUSP6USP27XUSP41USP43

Paper: PMC8464711
